Paper: PMC10258790 (part 5 of 5)
Source: Rummagene, which extracts columns of genes from supplementary tables. Genes are given as human symbols even where the study used another organism, and not in the table's order.

Column: 41467_2023_39191_MOESM5_ESM.xlsx-NC_vs_WG-Unnamed_2
Caption: and WL groups compared with the NC group. In situ Hi-C assays of all **2**  Supplementary Data 2
Genes (2325): ZSWIM2, PLXNC1, MVP, KIT, ACSS1, C21orf91, PRR16, TTC9, SKAP1, RNF183, PAK3, KIFC2, VMP1, C1QC, IZUMO4, RMDN1, PYCARD, PLEKHG5, FAM81A, ZCWPW1, DBN1, ORMDL3, ENG, VEGFD, MARCHF1, ACVRL1, DLG4, LMNB2, ARHGAP30, SEMA3A, MFSD12, MYH11, PPM1J, FCER1G, ITGB2, PCDHAC2, SLC11A1, SERINC2, FBLIM1, MEGF6, ARID5A, SPEF2, AK5, VGLL3, STK4, ARRB2, PAMR1, SNCA, CLIC3, DGKB, CERCAM, SALL2, CFAP90, PTGFR, ACTN2, ANGPTL7, IGFBP2, RPS16, AVPR2, ITPRIPL2, KRT10, KIAA1755, SYK, ALKBH2, CHSY3, MTFR2, GJB1, RPAIN, PTGER3, HENMT1, SLC30A3, LTB4R, H2AC1, MFRP, AKNA, S100Z, STON2, HPGD, BDKRB2, ALDOC, PDCD1LG2, DLL3, MNS1, PPP1R15A, HSPB8, PREX1, HOMER2, POP5, MT-ATP6, PPP2CB, MT-ND5, NOS3, NCS1, TMEM38A, C1QB, N4BP2L1, DEFB134, SHTN1, CES3, P4HA3, PLEKHA4, UNC93B1, ALDH1A3, SHARPIN, IRF6, TSKU, PLCB2, SGIP1, HMGA1, MAB21L2, NCF1, SLC26A6, ACAD11, TGFB3, P2RY2, PTK2B, AVPR1A, SUSD3, CRYZL1, GADL1, PRXL2A, ITGA11, THEMIS2, SLC35B2, DOCK10, CYBB, UNC93A, IRX2, MYBPC2, SRXN1, SLC2A10, KCNIP3, RAD54B, LRRK1, FSIP1, SOCS1, CYP26B1, SSTR2, DEFB1, EMILIN2, ITGB1BP2, TRNT1, CPQ, PAQR9, APOH, EFNA2, CTSB, SIX1, NRXN1, TCF7, C19orf38, F10, VIP, PAK1, ACP5, ANKRD22, IRF8, PKD1, PLEKHB1, LAYN, RPS15, IMPDH1, FGF13, GNA14, PDGFRB, SLIRP, PWWP3B, ABRAXAS1, ANO4, DIO2, SOD1, PDE6C, POU2F3, TRIM13, CRISPLD1, ATIC, PLCB4, SERTAD4, HAND2, TMEM272, MCF2, UQCC5, RAB1B, ITGB7, C1QTNF6, LIMD2, JPH4, RAI2, PSAP, TBC1D2, ARHGAP23, RHBDF2, NACC1, CHRM2, STARD6, PTGIS, ARHGEF10L, SYT16, FIBIN, CYB5A, CDH11, ANKRD53, LY6D, ANGPTL1, MXRA8, COQ10A, CASQ2, TRIM8, COL8A2, NAB2, IRF4, PTK7, DES, ZNF710, CYP1A1, MERTK, TM2D2, MCCC2, METRNL, LGALS3, MMP28, OSM, PPP1R14B, CCDC154, CXCL12, ADORA2B, RARA, GC, ST14, GRIK3, GABARAP, COL6A6, TMC6, TUFT1, CD180, MT-ND1, GABRE, MILR1, PTPN4, RAB7B, FHIP1A, INTU, GNPNAT1, DENND2A, SMTN, ISM1, L1CAM, ITGA4, PCLAF, CD276, DPEP2, PPL, PLCD1, ZBTB7C, HIC1, HSD11B1, CLDN3, IFI30, NES, CTSH, LMNTD1, DIRAS1, MRGPRF, EDN1, CGNL1, ACKR1, DHRS9, MYL9, TNFRSF1B, KCNH3, NKAIN3, GPR27, RUNDC3B, ADAM8, HTR2B, AMBP, A2M, GABRA2, ATP10D, SSBP4, RGS1, SNX10, SLC29A3, ADAMTS3, NTM, PLEK, ATAD2, DNAI3, NOTCH3, G6PD, TMA16, CRACR2B, NT5DC1, RASGRP4, MEIOB, MMP2, SLC18A1, SLC6A6, CNN2, APOO, CREB3L1, HSDL2, RILP, CRISPLD2, ZDBF2, IMMP2L, IER5L, ANKRD66, CBFA2T3, ADAM28, SLC6A9, PLG, SBNO2, ADAMTSL3, CDH8, DMGDH, SLC25A35, CD44, KCNAB2, KIF23, ACE, LRCH4, SEMA4A, MGAT3, MRPL15, ISLR2, TSPAN2, SEMA3E, FOXC1, DEPP1, NKX2-3, MAL2, MYRIP, C18orf21, CCNE2, KRT8, ADRA2B, VEGFA, TENM1, PTAFR, EGR2, CTTNBP2NL, STXBP5L, SLC15A3, HTRA3, RNH1, C9orf152, DBT, ITIH2, EMILIN1, NUDT7, PSAT1, ACTG2, PTCH1, SLC24A1, P2RY13, CFAP299, CS, GDF1, YBX2, NYAP2, TCN1, KCNK2, ADRB1, PCCB, GNA15, COL6A3, ACE2, ICAM1, IL4R, EGFL7, LRRN3, CMKLR1, LGI4, PLXNA4, CLIP4, DPP4, CORO2A, NDC80, HRG, AIF1, ACSM3, CP, VAV3, APLNR, TSHZ1, ENDOG, FMO5, MFAP4, OCSTAMP, ELMOD3, AGBL4, SLC36A2, FLNC, ZNF358, ID3, MEI4, SHMT1, MAP3K9, ZNF703, SORCS2, DUSP5, SLC13A1, VIT, SLC17A9, STEAP1, SLC16A4, PRKAR2B, CDKL1, GSDMD, ITGAL, IL33R, DCSTAMP, TP53I3, CEP55, B4GALT6, DNAJC19, PANK1, COL8A1, LFNG, UCHL1, OPCML, RAB31, FBN2, RCOR2, PAPSS2, FOXF1, FMO3, ZFHX4, GRIA2, GPM6B, LRIG1, RTN1, DAPK1, ADAM33, ANO1, MARK1, OSBPL10, WSCD2, KIF15, CACYBP, COXFA4L2, CARD9, MCEE, KIF21B, SERPINE2, MT-ND2, GPR34, SFRP4, NPY1R, NOX5, EHHADH, NCBP1, ENC1, EPDR1, PTPRD, ISLR, PRMT2IP, SNAI1, DSC2, PPBP, MMP27, ANGPT4, RET, PRDX5, GLP2R, ITGB4, ADGRB3, CCL26, CCL17, SPDL1, IL18BP, PCBD1, SELL, CLCA4, C17orf78, NECAB3, BLNK, CHST7, PROM1, TFEB, HOXA3, MMP23B, BGN, USP35, COL6A1, CSTPP1, CLEC19A, HMGCLL1, PALLD, PRKCB, FAM216A, P2RY1, CATSPERQ, GASK1A, PHEX, NKX3-2, CD101, KCNE4, PRR12, C4BPA, ANGPTL4, POSTN, PLIN2, KIFC1, TCEAL1, MMP9, HES4, IL1RAP, FAM32A, PPAN, BCL2A1, FASLG, F5, RASD2, KIF26A, CALHM6, MN1, RASGRP1, FAM180A, GALNS, RAMP2, FBXL2, CTSV, SDC1, CYP1B1, FAM133A, SLC43A3, ADA2, KLHL31, NOBOX, PFDN2, ABRACL, IL1R2, TOM1L1, PDGFD, CYBRD1, NID2, HSD17B4, FZD2, IRF5, FRMD6, METTL27, PLCH1, KCNT2, MACROD1, ATG14, SDC3, UNC5A, SLC16A3, ACTMAP, SRSF12, B3GNT9, MAMSTR, ITGA7, BOLL, CCR5, PTGIR, SLC1A2, ETFRF1, EMP3, ADRA2A, CAPN3, COL1A2, SCG3, SLC22A17, USP43, COL16A1, SIK2, COX7A1, SORBS2, S1PR3, SLC29A2, IL6, GPR173, SLC44A3, MCM2, S1PR2, RIOX2, HTR4, ABRA, CDH19, ANKRD37, GUSB, DUSP8, RAD9B, NRROS, ACKR4, S1PR5, SH3RF2, RIMKLA, SOD2, LETM2, PDLIM3, EPSTI1, LIF, FCRL1, GNAT1, ADAMTS1, BGLAP, ADAMTSL5, PCP4, UBASH3A, LEP, ALDH3A1, NIBAN2, H2BC11, TMED1, CIMIP4, NRIP3, UNC5B, SOD3, ADIRF, LYRM1, PPP1R12B, SOCS3, NRG4, CHAD, PRKCQ, L2HGDH, GATC, C1QL3, TBCA, CENPL, MAEL, GCNT4, GCAT, PAPLN, FREM2, MOCOS, IER5, HIVEP1, SELP, SLC3A1, TNFRSF17, SFXN3, MEIS1, OIP5, JCHAIN, ASB5, SIGLEC1, CLVS1, COL11A1, IL17RB, ERBB4, PPP4R4, PKD2L2, CFAP276, F2RL1, SLC2A4, CD84, ARHGAP45, MOG, HSPA6, TRIB2, ACSL5, DIPK1A, CDC42BPG, CFAP69, RASL11A, APOB, SLC6A17, SERPINI1, M1AP, ELAPOR2, PDLIM7, CFTR, EPHB2, ALG3, PLD4, CHORDC1, LMCD1, NMNAT3, AKAP5, ICAM5, EGLN3, GPC6, MAPK11, TREH, ZNF575, ARMC2, RDH16, EDAR, CDH24, RNF227, MMP19, CITED1, LSMEM1, LGALS4, CHST13, DRD3, GPSM2, HK3, MRPS33, STYK1, SLC66A3, CCDC28A, KIF1C, C8orf88, FERMT3, CADM3, MEIS3, TNFSF18, ALB, FAM111B, SLC39A6, RALGPS1, MYOM1, S100A1, KLHDC8B, S100A12, SOBP, USP44, ACLY, PCK1, DOK2, MTR, HPX, MOV10, GALNT3, NOS1AP, AMDHD1, SPINT2, TET3, LRFN4, TEX26, CTSD, MDGA2, CD320, RMP64, TMEM184A, COL13A1, PODNL1, IL17B, CD163, PGC, FMC1, LOXL1, ARHGEF33, RRAGD, SLCO2A1, ZNF554, TECPR1, MET, PLIN5, RHOH, PSMC3IP, SIX4, DNAJB5, NRP2, DDO, ITPKC, GLIS2, CES1, IGSF6, SLC4A3, LRRC17, PTGR1, SPSB1, EPHA7, LIPC, SMCO1, PIP5K1B, RNF128, LCP1, LAT2, MTHFD1, EBF4, GNB5, CDKL2, ATP2A3, MRPL27, PHF7, LRRN1, H2BC5, FST, C5AR2, SPAG4, APLN, CTLA4, RANBP3L, GNMT, PIK3AP1, RUNX1, LOXL2, CENPE, SLC4A4, IGSF10, NPM3, ANGPTL3, RPS6, PCDH1, DPYSL3, TDRD12, EDIL3, CD300LB, MRTFA, GJA9, RGS9, RPL38, DDIT4L, MGST3, ISOC1, CCDC171, FABP9, FSTL1, TMEM35A, MEST, TMEM98, MED11, CCL3L1, RERG, SRGN, SMAP2, SLC16A10, GINS2, ADAMTS13, VIPR2, P2RY11, GKAP1, EEIG1, TRNP1, FBN1, WNT11, FAM20A, NUDT16, FGA, TFRC, INSL6, HSD17B6, SCEL, DNASE1L1, CD9, FGB, KCNK13, PLVAP, TNC, DSCC1, RABEPK, PYCR1, HABP4, MTHFD2L, GFRA1, ESM1, PRDM1, E2F5, RNF122, SASH3, LRRC36, THBD, CNTFR, WNT10B, OLR1, CNTN1, P2RY12, DACT3, FBXO39, GRIFIN, PYROXD2, ENO3, CASKIN1, COL6A5, COL23A1, MSX2, CRABP2, ASAP3, GRB14, GPR87, EFR3B, SLITRK6, LYL1, WFS1, PROX1, RIBC1, GJA4, B4GALNT1, ACSBG1, CPT1C, PTER, CCN3, SYT14, MNDA, UPB1, PFKFB1, LDAF1, HOXB8, EGF, PLCG2, CIART, CD53, COL1A1, HS3ST1, ID2, SYNJ2, RXRG, TMEM160, SEMA3F, KICS2, SLC38A5, PCDHA13, CD4, KIF3C, CST3, S100A6, MGST1, WNK3, MYCL, SPATA1, IMMP1L, PHLDA1, MDFI, L3HYPDH, GMIP, NDUFA5, TF, MAP4K1, HCK, LIMD1, TNFRSF1A, MICAL1, ATF3, FHAD1, PRKG1, LIMK1, SLC6A20, BCAR1, MTBP, IRF1, LURAP1L, NDEL1, TMEM178B, KRABD3, ACOX2, MRC1, SPIDR, AGTR1, ENDOD1, OLFM2, PIK3CD, ADORA2A, PLA2G7, CCDC181, ATP8B4, VWC2L, RBP4, CHP2, PRRT1, SYNGR1, SEMA5B, CARF, GLDN, POU1F1, SAMD12, TMEM26, CCN5, SLC19A2, SH3BGR, RPS15A, CACNA2D3, PAH, SLC37A2, LRRC8E, PGAP6, PTX3, SLC16A12, APH1B, RBPMS2, LYSMD1, LRRC1, SLC7A5, FABP7, TM4SF4, BIN2, SYN2, RPL37, DKK3, SCIN, FSCN1, IL7R, CROCC2, GPR85, GASK1B, GJC3, DCST1, MGST2, CSRP1, SLC15A2, APOE, ALDH1L1, TRMT9B, HS3ST6, LIPN, QDPR, SORD, KNG1, VSIG4, MYMK, B3GALT2, DUSP10, SUCLA2, ATP6V0D2, PLPPR3, C3orf80, SRL, NSUN7, RASSF10, PLLP, GLUL, CHAF1B, CYBA, EGR3, ITIH1, MFSD6, TRUB1, TTC29, PFKFB3, RPL22, NLRC5, ADAMTS18, TCIRG1, SLIT3, SLIT2, CD82, NLRP3, ADAM32, XCL1, ETNK2, F13B, MICALL2, MYO7A, NFKBID, PRSS35, MRPS16, PRRG4, CRYGS, SPP1, TAGLN, APOA2, CBR4, RGS4, GRHL1, CTH, PXYLP1, TXNRD1, GPR4, TMEM144, UBXN11, CA5B, CD164L2, OLFM3, TEPSIN, OSGIN1, STRIP2, FBXL14, FANCI, ROR2, KCNRG, KAZALD1, DCXR, PPRC1, LPIN1, EPHX3, RNF157, TMEM208, DAAM2, EMB, C11orf71, CD248, SERTAD1, SLAMF7, MAFF, TXLNB, LY9, MYLK, RIMS2, ANKDD1B, PTCH2, H2AJ, ACTA2, CTHRC1, NIBAN1, TPBG, SH3TC1, PRR5, DLL1, GMFG, PEBP4, LONP2, DDHD1, CYTIP, PI16, PVRIG, SPARCL1, PEX11A, MTUS2, WNT16, EGFL6, FCGR1A, CCDC125, COL27A1, CSDC2, CA11, STX3, CILP, MMP15, EEIG2, AGPAT1, C4BPB, RCN3, TLCD4, CDKN1A, SERPIND1, SLC75A1, CCRL2, ALDH2, PTGDR2, RHOB, DNAI2, UHRF1, TNFAIP2, SLCO2B1, DNASE2, ANKDD1A, ACSL1, DSG2, ADAM2, GNAO1, DRC9, LCP2, PIEZO2, MYOCD, PROCR, ENOX1, E2F1, ADGRG1, CRP, ACADSB, SMARCD3, TYROBP, SLC6A2, ADAP1, ARHGAP28, MT-ND3, CRYM, MAP7D2, PFDN4, CPT1A, CATSPERT, DOCK8, DCLRE1B, TTYH3, GIMAP8, ATP5MC1, FBP1, PNPLA3, NLN, LRP4, MYO1G, CCL16, RAP2B, PLEKHA6, DCTN2, P4HTM, DCN, IGFALS, CDH1, MASP2, TIE1, NEGR1, STRBP, DGAT1, DCLK3, DDIAS, RRBP1, MARCKS, SH2D3A, EIPR1, SLAMF8, LZTR1, CEP20, KIAA1614, PIK3IP1, MCOLN2, PLEKHH3, ALOX15, DEF6, ACACA, FABP1, STMN2, KCNK6, FGR, COQ8A, COL12A1, FLNA, PDCD1, PADI2, FIGNL1, SEPTIN3, CPSF6, ADGRG6, CCN1, AGT, MFAP2, LAPTM5, PTPN7, ZC3H12D, IQUB, AREG, ARHGEF5, TMEM220, NRIP2, MANSC4, TRIM47, FUZ, NPAS3, TOP2A, ST8SIA5, MYOF, NT5DC3, TRIM14, HSPA12A, EAF2, WAS, DSP, C8G, PLCL2, KCNQ4, TSKS, ZNF165, TIMD4, OCIAD2, ABCG1, GABRR2, ENDOU, RAB11FIP5, GRPEL2, NCKIPSD, TIAM2, FMNL1, CNKSR2, ETV4, RPS21, ZNF365, KCNMB1, FRMPD4, MPZL2, POPDC2, SLC35G1, SYTL1, APCDD1, CASP1, ASPNAT, GALNT5, A4GALT, EBI3, BEX1, VTN, CDC42EP2, CTSS, EVPL, BHMT, CXCL8, KLHDC9, TSPAN9, TNFSF12, PLP1, UCP2, SACK1D, KIF4A, GALNT16, PLEKHG2, RARRES1, GPNMB, NUP210, TEX22, RETREG1, BMPER, CMTM3, HTRA1, RAB20, GULP1, MCRIP1, DDX28, TNFSF8, ROBO4, PLA2G10, OLFML2B, EXOC3L1, CYP7A1, NUDT6, KCNN3, DSTN, GM2A, COL18A1, FBXO30, CD300C, CXCL14, FAM227B, MDGA1, C6orf132, FAIM, PIK3CG, SLAMF9, DDX25, RCE1, LAIR1, CCDC178, SLC25A4, RASL11B, KLHL23, FHOD3, FBLN1, XRRA1, PKDCC, LRRC39, ALDH6A1, ADH4, ABCA8, ELOVL2, PAQR5, FES, PLD3, TRAF1, DYNLRB2, IRF7, HBM, CADM1, COL5A3, C1orf198, GIMAP4, COL5A1, TTC36, PMP2, F13A1, SLIT1, PKN3, DEPDC7, GFRA2, CLU, FLT3, HCLS1, IRAG2, USP13, EXOC3L2, CLSTN2, CSRP2, ZMYND10, SMOC2, SPNS2, SPMAP1, ACAA1, DMRT2, GREM1, NMRK1, PLEKHA2, SORBS3, TFPI, TOR4A, SORL1, EIF4EBP1, BATF2, KCTD10, LYSMD2, TPM2, CDKN1C, LAX1, KMO, LVRN, HAAO, MGLL, BICC1, GPT2, DOCK2, CTIF, CCL8, VASN, LHFPL2, EVI2B, ADORA3, SEMA7A, N4BP3, CLEC3B, BCL3, ASB2, ARVCF, H2AC17, RBPMS, SLC35F2, OXR1, CARD10, CCL19, FNDC4, KCTD12, TSTD1, STAB1, HHIP, KLRK1, PPARA, WNT5A, NME9, SOX8, APOBEC1, FJX1, PLS3, PIK3R5, FCHO1, TRPC4, CD93, MFSD2A, TNFSF15, ELL3, FBXO32, HMMR, ATRNL1, GPR180, CTSZ, EPHA3, CPXM1, GRAP, EML5, PPIH, CCDC60, CYP4F8, DAB1, CTSA, SDR42E1, HTR1B, RACGAP1, MIF, TPRG1, ARSJ, MLPH, PTGDS, LARP6, PPFIA2, BMP7, ABHD12, RPL35, SH2B2, LCK, TASL, SPCS2, MATN4, ARHGAP25, SCAMP5, MT-CO3, ZFP36L2, ANKEF1, MST1R, TMA7, CETN3, PGM5, ACSS3, XKR8, PON1, STKLD1, SUZ12, GALK1, LTBP2, CELA2A, ELN, TLR8, WDFY4, STAC2, CXXC5, GPSM3, THY1, COL6A2, SLC22A3, MCM4, SH3PXD2B, SPECC1, ZSCAN23, IL10, HYAL2, SREBF2, RAD51, PLAUR, UQCC3, SLC35F1, PDGFRL, SNED1, GRN, CCDC149, SLC9B2, MACROH2A2, SOX10, HEYL, NECAP1, MSTO1, SCG5, TFCP2L1, BST1, HOOK2, SYTL3, SLC17A1, CFP, PLIN3, LRRC2, SH3GL3, POPDC1, TRMT61A, CACNB2, AKR1D1, PTPRQ, LUM, CSPG4, TRIM36, P2RY14, CPPED1, SUCNR1, ASPHD2, MARVELD1, KANSL1L, TMEM52, KCNJ2, CHST15, JAK3, SLC8A1, PSMA3, GYS2, DBI, NPR3, RAVER2, MSC, SMAD9, GPSM1, FRZB, LGALS3BP, PEX11G, RAC2, PLAT, FCN2, PRADC1, PEA15, WDR74, MND1, APOM, HOXD8, ARPC1B, IRAG1, SULT1C2, KCP, FKBP10, HFE, HEPACAM2, SPATA17, TBXA2R, SESN3, KIRREL1, ZNF599, WFDC11, PLSCR4, MT-CO2, EIF4EBP2, SPDYA, SMPDL3A, ESRP2, ABHD15, EPHB3, ANXA9, CSF2RB, LY86, MIDN, CD79A, C1QA, SCARF2, SLC43A2, CHODL, CCT6B, GARIN5A, ABCA9, ZNF79, FGFR4, ARG2, ITGA5, ITGA8, PLCH2, DUSP15, FAM43A, GPR18, SIGIRR, NUP43, CCNB2, CPM, SLC37A3, GPC3, SASH1, PRKAR1B, DENND1C, RORC, FZD10, RASSF5, STC2, IL1A, CHRNA9, TACC2, SPON2, LSP1, TENT5C, KLF5, NIPA1, DAB2IP, PDCD5, CKM, RASAL3, TDO2, EGR1, STAT6, SAXO2, NT5E, EGFR, FAM234A, GSTK1, NCEH1, CDH2, ZPBP, APOD, PRTG, NTRK2, GALNT6, G6PC1, TIAM1, FN1, ADGRL1, CABYR, CD200R1, LACTB2, KIF11, TRIM63, SYNPO, CD247, SPSB2, CFL1, PAEP, FHL2, TSPAN18, TIMP1, KIAA0408, CD6, DUSP14, C5AR1, GPR153, STX5, SLC45A3, NFE2L3, EFEMP2, DCHS1, ZNF385D, BANK1, HAO1, MACC1, ZYX, NHERF2, CCNYL1, CASZ1, LYVE1, CARMIL3, SELENBP1, SSC5D, LOX, TREM2, SCN1B, FGF22, PLSCR3, ABCA5, SEMA3D, ETNPPL, ZFP36, MAGIX, HOXD4, EHD4, KIF9, POLR2D, PLEC, ABCC2, AACS, CCN2, GATB, HBEGF, PRDM6, ACVR1C, CORO1A, PTPRF, SORCS1, IGF1, TMEM266, SVEP1, TTK, C1QTNF1, ARL4C, SFRP2, MELK, LRRC32, PPIF, FRMD5, ENTPD8, DGKG, NDNF, KCNMA1, RGS18, SEPHS1, DOCK5, GTF2F2, SLC25A47, SCML4, MT-ND6, PBK, FGL1, ATOH8, DTNA, LGI1, H2AX, NCKAP1L, GAB3, SOX6, MX2, TLCD1, PTPN6, TAL1, CPB2, FBLN2, CD5, SERPINC1, LRIG3, NPDC1, KEL, HOXC6, FAM171A2, NUPR1, SAMD4A, RNFT2, GPER1, GREB1L, WNT5B, GLIPR2, PEX3, GPX3, SCN2B, GPR160, DLEC1, SEMA3B, PDE5A, CFAP418, GATA6, TMEM229A, EPS8L1, LGMN, KCNS1, IGFBP5, TSSK4, RASSF2, PPFIA3, FGF1, MT-CYB, UBASH3B, RGS17, FGD3, HSPA8, CLDN1, SV2B, SERPINB2, GLT8D2, PIEZO1, CDC42EP5, PCSK6, FEZ1, CFAP210, ZNF461, EFHD1, PLK3, FGG, PPP1R14A, WNT2B, LPXN, NEK5, CLCN7, SCIMP, FAM78A, DCLK1, SCOC, CALHM2, SULT2A1, PAPPA2, CD86, SYCE2, GNLY, ENPP3, CKAP4, EHF, C1QTNF7, PTN, ARFGEF3, ITM2C, GZMH, LRRC69, RPS28, HMOX1, CCN4, FGD2, TNN, CCDC39, XK, ADAMTS16, RNPEP, PLEKHA5, TANC2, AVPI1, ADAMTS15, TPM1, GRHPR, RETSAT, MSR1, P2RY8, DHODH, SPP2, TAF1C, KCNQ1, DUSP4, FMOD, DDRGK1, RELL1, COLEC10, SLC5A3, SYCP2L, LRRTM4, SAG, NPTX1, COL3A1, NQO1, CFAP36, IER3, FAM110D, SLC25A26, SH2D3C, SYNC, HTR7, ADGRA2, RIMS1, ARL4D, FAH, ADAMTSL2, SMPD3, SLAMF6, TYW5, DBP, GPR35, ADAMTS2, JUNB, KCNAB1, ABTB2, PANX2, PPP1R1B, PLEKHO1, SLC2A12, NAV3, PSTK, ACOT13, CSF1, TSHR, CLEC2B, PPP1R14C, AMPD3, SERPINB8, PANX1, NDRG1, KANK4, STK10, FBLN7, KCTD11, NAAA, S1PR4, SHC3, TEX9, PSTPIP1, ADA, KLHL29, EHBP1L1, FLNB, MT-ND4L, ZNF277, BCO1, ADGRG3, FHL3, SIRPB2, GPM6A, NPLOC4, TIPE2, GAS2, CX3CR1, SASS6, SOAT1, BCAT1, MCM3, PMPCB, MOSPD1, CCM2L, ITIH4, ACTN1, C3, CCL2, FDFT1, DOT1L, VAV1, GFI1, ABCB8, MESP2, SH3GL2, RGS14, HYAL3, NFKBIZ, DCHS2, FAM111A, EEF1AKMT4, EVL, PRDX3, HOXC4, MLXIPL, RNASE4, NEK10, TBX18, MMRN1, ISL1, RASSF6, PHLDA2, CLCN5, WDR93, NDRG4, RASSF3, TEF, MME, TNXB, TMEM126A, GNAT3, EPHB4, CIITA, EXPH5, VWF, SFRP5, B3GNT3, LGALS12, CDK7, IL10RA, PAQR8, ASPM, CCDC73, OPRL1, TMC8, RGS2, CD22, TMEM156, PPP1R1A, GATD1, PTPRC, NFAM1, ZBTB11, RGN, OLFML2A, SH3BGRL2, ARHGEF26, TGFB1, C11orf91, CDO1, SLC46A2, SCN7A, TEAD4, CD14, DHX58, SLC38A3, OLFM1, PTPRJ, DUSP2, CCR1, DAB2, ACOT7, CLEC5A, MAMDC2, LRRC34, CD8A, HHLA2, SPNS1, RIN3, ADAMTS20, CINP, LMNB1, SCD, NALF2, ARHGEF15, ADGRG7, SLC1A3, RAP1GAP2, ICA1L, ADAM12, ZMAT4, TNFSF9, SESTD1, MST1, REC8, PPA2, DIPK2A, FAM110A, ACKR2, FAM20C, MT-ND4, FGF10, MPZL3, SLC7A1, MYLK2, CRLF1, ROBO1, SERPINE1, NYAP1, CLSTN3, PCLO, HOXB5, PARD3, LHX6, CMC1, SPINK5, AP3M2, ARAP1, MADD, SGK2, RPS6KL1, PHYHIPL, CADM4, CLEC11A, FMNL2, TBX1, HEATR4, CDPF1, CSF1R, TNF, LOXL4, IKZF3, RAPGEF4, INPP5D, RASL12, AQP3, PTGS1, PIGB, MRC2, CCDC9B, AMBN, TFEC, AIG1, CSF3R, CKAP2L, FGFR2, CLEC12A, TFR2, AQP1, CMKLR2, CAMKK2, SIRT5, RPL37A, CNN1, NCF2, FSBP, CD40, FOS, MYO1F, TLR2, P3H3, TMEM140, PLTP, HYAL1, SPSB3, TYRO3, NELFCD, MAP1LC3B, LMOD1, GBA3, SLC16A9, MRPL44, SYNPO2, FOSB, REELD1, C4orf17, SLC25A15, LRP8, EPHA2, COL5A2, LITAF, CTRC, PLAG1, RGS7, TNNI3, VASH1, PCSK1N, HACD4, MOB3B, FAM167B, ADAMTS17, GAS2L3, ELF4, MGAM, CLEC7A, SERTM1, LRRC25, CHPT1, RELT, ALCAM, ERRFI1, ST13, TMOD2, SIPA1, MCTP2, LIN7A, CD37, JPH1, ALAS2, F2, AXIN2, BTK, GATM, RCAN1, LRRC10B, TNFSF13B, SNRPG, TTC7A, CHST2, MRPS21, HSBP1L1, SLC38A4, PIGF, CKB, CYP2E1, PFDN6, AEBP1, PLEKHA7, KLK11, LPAR1, LRRC75B, IKBKE, MIEF2, CAP2, IKZF1, NEDD4L, PPP2R2C, SLC5A6, PDE1C, PDLIM4, C5, SPACA9, CD48, GALNT15, FOXP2, IQCK, CSTB, MZB1, MYO10, MARCKSL1, H4C8, MCMDC2, TRPV2, NTN4, NKG7, TP53INP2, IL1R1, INHBB, CCL21, SLC45A4, GCKR, ARHGAP4, MARCHF3, CCDC40, TAFA4, CHST3, ACTB, PLAU, PDZK1, KLKB1, PDE1B, RNF150, CASS4, THBS3, COL14A1, ADO, DOHH, MIMS2, CENPF, MS4A7, PRRX2, PTPRO, PRSS23, TSNAXIP1, MTARC2, FOSL2, BAALC, ANKRD55, ACSM4, LTC4S, FMNL3, SYT7, SLC26A2, STK17B, APLP1, HCAR1, TMEM25, NR1D1, GIMAP2, KIAA0930, STARD3, DOK1, SAT2, RASD1, FAM180B, MID1IP1, OBSCN, PIM1, LPAR2, TTYH2, STXBP2, BST2, CCNI, SUPT5H, HPN, C22orf23, SLAIN1, SLC18A2, KNTC1, ARHGDIB, ARRB1, ADIPOQ, IKZF4, ITGAM, PTPRCAP, ADAMTS9, TNK1, TSPAN11, RAPGEF3, HOXA10, TPX2, GRSF1, ADCY7, S100A4, EFS, OGDHL, ZDHHC19, ICOS, ARG1, GPR82, CERS4, HPSE, SLC27A4, NINJ1, CPZ, ST6GALNAC3, REC114, SLC47A1, CA12, F2R, PCGF2, TST, PDK2, MFAP5, ANKRD6, LYNX1, AUTS2, CD28, CTPS1, PHKG1, NDUFA1, SDK1, MAP1B, PLEKHG6, RASSF4, DOCK6, TET1, SMOC1, IRAK2, SPI1, BEND6, CHST1, ATL1, PAQR7, KYNU, EYA4, SULF2, IGF2BP2, PARD6A, NLRX1, TMEM106A, PBX4, IL27RA, KCNK4, DIO1, FAR2, NREP, HOXC10, SLC26A11, SLC35E4, THRSP, GADD45GIP1, DTX4, MAFA, TRPC3, USP49, FGF18, ABHD11, ENKD1, FSTL3, CDK3, HS3ST3A1, EMX2, TTR, EGFL8, ATP1A2, GCK, EFHB, HOXA7, GPC1, SLC25A39, RGS10, NUAK1, ITIH3, ROBO2, MYC, CAPG, URB2, DRAM2, RPS6KA1, LRCH2, AP3B2

Column: 41467_2023_Article_39191.pdf-5-GSDMD
Genes (7): CXCL8, CLEC7A, PYCARD, SOCS3, EPHA2, BDKRB2, C5AR1

Column: 41467_2023_Article_39191.pdf-5-CCR1_GOM
Genes (9): PTGIR, CD28, CD180, PTAFR, TYRO3, PYCARD, FCER1G, SHARPIN, GPSM3

Column: 41467_2023_Article_39191.pdf-5-SHARPIN
Genes (12): EPHA2, GSDMD, PYCARD, CLEC7A, FCER1G, GPSM3, CD180, CCR1, TNFRSF1A, BDKRB2, TYRO3, PTGIR
